Paper: PMC13756781
Source: Rummagene, which extracts columns of genes from supplementary tables. Genes are given as human symbols even where the study used another organism, and not in the table's order.

Column: mmc1.docx-6-ID
Genes (13): RPS21, RPS25, RPS13, RPS23, RPS17, RPS16, RPS15, RPS19, RPS24, RPS18, RPS20, RPS5, PSMD1
